Paper: PMC7726880
Source: Rummagene, which extracts columns of genes from supplementary tables. Genes are given as human symbols even where the study used another organism, and not in the table's order.

Column: 12906_2020_Article_3168.nxml--Primary_antibody
Caption: which were further divided into cytosolic and mitochondrial fractions, as described previously [39]. Subsequently, **1**  Primary antibodies used in this studyGFAPNKCC1phospho-JNK (p-JNK)JNKiNOSVEGF-AZO-1ZO-2ZO-33-NTAQP4ICAM-1MMP-9Actin
Genes (8): AQP4, GFAP, ICAM1, MAPK8, MMP9, SLC12A2, TJP1, TJP3
